Paper: PMC5190045
Gene lists read by software from the paper's tables and supplementary files (Rummagene). Names were converted to human gene symbols, whatever the organism studied; row order is not kept.

Column: oncotarget-07-43570.nxml--Protein
Caption: FDR validation (FDR < 0.5%), the analysis identified 64 proteins in HiMet-C6 EVs (Table S**1**)  HiMet-C6 extracellular vesicle proteins associated with metastatic progressionNPM1CCT2CCT4CCT6ACCT8VIMCLTCCOL6A2HNRNPCPKMACTN4MYH10PAICSVCPANXA1ACLY
Genes (13): ACLY, ACTN4, ANXA1, CCT2, CLTC, COL6A2, HNRNPC, MYH10, NPM1, PAICS, PKM, VCP, VIM
